Paper: PMC13538090
Gene lists read by software from the paper's tables and supplementary files (Rummagene). Names were converted to human gene symbols, whatever the organism studied; row order is not kept.

Column: Table1.xlsx-Table_S3-Supplementary_Table_3_List_of_mitochondria-related_genes_included_in_the_SMR_analysis
Genes (1133): FXN, PGAM5, PINK1, TIMMDC1, GADD45GIP1, TSTD1, IBA57, LACTB2, MRPS18A, MRPL36, C6orf136, ATP5MG, COX19, KGD4, TOP3A, SLC25A38, MICU3, MTO1, MRPL22, NT5M, COA3, EHHADH, CHCHD4, MECR, CPT2, MIEF1, MOCS1, TIMM10B, ABHD10, LIAS, ACSM4, DNAJC15, SLC25A53, RECQL4, AADAT, COX7A2, C2orf69, SLC25A14, DBI, SPR, TIMM50, NFU1, MRPL35, PUSL1, GATD3, ATP5PB, MRPS27, SLC25A39, MICU2, ATP5MC3, TEFM, COA8, YME1L1, MRPS11, NDUFB7, COMT, UQCC2, COA1, MRPS18C, METTL5, MRPL43, TRNT1, PCK2, PITRM1, CHCHD3, SFXN2, MSRB3, DNA2, TOMM20, ACOT7, SLC25A10, SPIRE1, ARMCX3, SPRYD4, ACSL6, UQCC3, AURKAIP1, MRM2, COQ9, ATP5MF-PTCD1, VDAC3, NDUFA5, AK3, GSR, SLC25A48, GPX4, HDHD5, NDUFA11, IDE, HINT2, NDUFA13, AGXT, MT-CO3, COX7A1, PTPMT1, DLST, PLD6, CHCHD10, ARMCX2, TRMT1, SLC25A27, MRPS18B, KYAT3, TIMM10, FUNDC2, OSGEPL1, TOMM40L, ECI1, HTRA2, FPGS, ALDH5A1, MRPL41, GPD2, AKR7A2, CHCHD5, BCL2A1, AK4, ATP5F1B, SSBP1, UQCR10, COX7B, FASN, SFXN3, ACADM, NUDT8, NNT, TOP1MT, NIPSNAP3B, PNPO, TMEM126B, MRPS6, MIPEP, IDH3B, TMEM65, NDUFAF1, CYP11B2, SFXN4, ACAD10, YRDC, NDUFV2, HIGD1A, CISD1, AMACR, ARMCX1, PRODH2, SLC25A28, TXNRD2, PTGES2, MTERF4, QTRT1, FLAD1, RFK, MT-ND2, MRPL34, ABAT, PPTC7, GRPEL1, NME6, MRPL10, ABCD1, MRPL30, FAM162A, ANTKMT, TK2, NLN, ARMCX6, STAR, GLOD4, MPC2, MTHFD2, MRPL39, SLC25A4, DHTKD1, PDK2, NDUFAF4, TXN2, CASP9, GLDC, CHDH, ALDH7A1, MRPL16, CCDC51, MTIF3, VDAC2, MRPL13, LYPLA1, PDSS1, CHPT1, PYURF, APEX1, HAO2, RPUSD4, OXNAD1, LACTB, ALKBH7, ATP5PD, GSTZ1, HADHA, MT-ND4, NDUFAF2, QDPR, SLC25A42, MRPS5, ACADL, CPT1B, HSDL1, SFXN1, SLC25A3, CRAT, MRPS17, SLC25A34, CCDC127, MTFMT, SLC25A11, COX5A, SLC25A1, LETMD1, ATP5MF, PARL, FDX1, MMADHC, SDHAF4, BOLA3, GATM, SLC25A18, ACOD1, PDHX, PRELID3B, MRRF, TRIT1, SLC25A12, ALDH1B1, TARS2, ACP6, NDUFAB1, RNASEH1, YARS2, ALDH6A1, PRELID3A, TIMM29, MRPS25, COA6, MCU, UQCR11, ABCD2, CHCHD1, ALAS2, LETM1, XPNPEP3, MRPL21, SOD2, ADCK5, NDUFAF5, MRPS9, RTN4IP1, MRPL19, EARS2, EXOG, MTRES1, NDUFS7, NEU4, DHRS2, GTPBP6, OAT, SHMT2, OMA1, GOT2, PRODH, LYRM1, FTMT, BCL2L13, LDHB, AFG1L, FDPS, TIMM9, COXFA4L3, CMC4, MIGA1, BAD, GPT2, GRPEL2, ATP5F1C, PRIMPOL, GLYCTK, PCCB, C8orf82, ME3, PDSS2, ACAD8, COX7B2, MRPL17, MARS2, FASTKD1, IARS2, MRPS7, DUS2, MT-ATP6, EPHX2, SCO2, SLC25A33, SPTLC2, CYP24A1, NDUFAF8, PRKN, STARD7, C15orf61, MRPL11, ACOT9, BAX, LARS2, ATP5MK, OXLD1, TMEM11, MRPL20, NDUFA2, MT-ND4L, SLC8B1, DCAKD, MCUB, ACLY, HPDL, SLC25A20, GLRX5, MAOB, TSFM, SLC25A23, CARS2, PDHA2, ATP5PO, PRORP, AFG3L2, CLPX, MAIP1, DTYMK, FABP1, PANK2, COX14, TRMT61B, NGRN, NT5DC3, COQ8B, HSD17B8, AARS2, MT-ND6, HSPD1, DNLZ, PCBD2, SQOR, RPIA, SPATA19, THEM4, SLC30A9, ETFA, SND1, GFER, NBR1, LYRM4, CAT, UCP3, LONP1, TOMM6, PDE2A, HADH, OGDHL, FHIT, METTL17, RSAD1, FASTKD3, PPM1K, MRM1, IVD, MGST3, DLAT, DUT, COX10, SDHA, MRPL12, GLYAT, SLC25A13, HIBCH, EFHD1, MIX23, MRPS23, NDUFAF6, MRPL54, MACROD1, MTFR2, ALDH1L2, ARL2, CDK5RAP1, COQ6, OXR1, ERAL1, BCL2, ROMO1, NDUFS4, MRPL33, CYB5B, NDUFAF7, GLS2, COX6B1, MRPL23, METAP1D, LIPT2, SLC25A37, MTRF1L, CEP89, POLQ, ECHDC2, MRPS35, DHX30, PREPL, ANGEL2, MTIF2, MRPL2, GLUD2, AIFM3, SLIRP, FAHD1, REXO2, MTERF1, CYP11B1, COQ10B, SURF1, HIGD2A, MARCHF5, C5orf63, AGPAT5, DMAC1, NUBPL, ADCY10, MTRFR, ETFDH, POLG2, ETHE1, ATAD3A, HSD17B10, FMC1, NDUFS1, HSPE1, MRPS2, SDSL, PRDX5, BDH1, MUL1, PDHA1, TMLHE, OXA1L, COA7, PEX11B, CYB5R3, OGG1, ATP5F1D, ATP5IF1, BPHL, MRPL32, HTD2, IFI27, SLC25A5, ACADVL, ACADSB, METTL8, RBFA, TOMM34, FUNDC1, ARMC10, HSDL2, SLC25A24, TMEM126A, CRYZ, OPA1, GTPBP3, GOLPH3, PRDX3, ME2, SUCLA2, ACSM2B, SLC25A36, NT5DC2, NSUN3, SLC25A21, FAM185A, PTCD3, SDR39U1, DHRS7B, NDUFA12, DMGDH, AUH, CS, MFN2, CBR3, MIMS2, CMC1, RDH13, HSPA9, ATPAF2, ISCU, TMEM70, TCAIM, SARDH, NDUFB2, NDUFV1, NDUFC2, IDI1, COX15, FASTK, ECHS1, BCL2L11, SFXN5, TIMM13, COX8C, ISOC2, GRSF1, MTPAP, TXNRD1, SPHKAP, TWNK, SYNJ2BP, MCL1, COX7A2L, DAP3, UQCC1, MPV17, SDHAF3, MTFP1, MGME1, PDK1, MCCD1, NDUFB4, MT-CYB, PIGBOS1, ABCA9, TUFM, IMMP1L, BOK, MRPL57, COX8A, TFB1M, TDRKH, RAB24, SLC25A25, PISD, HMGCL, MT-ATP8, NDUFB8, UQCRC2, DBT, HDHD3, MTG2, CA5B, NTHL1, DMAC2L, CYP27B1, NDUFS2, MTG1, ATP5MJ, KMO, MRPL50, ACADS, CA5A, NUDT13, POLDIP2, COX16, HCCS, YBEY, MTERF2, RMDN3, MT-ND3, ACSM1, FH, CMPK2, ACAT1, FARS2, SAMM50, MRPS26, ARF5, SPHK2, MRPS30, MRPL40, PLSCR3, OCIAD1, KARS1, ABCB6, DGLUCY, SLC25A15, MYO19, PDK4, ALDH1L1, ALAS1, SCP2, MRPL55, ALDH3A2, PABPC5, ECHDC3, CLPB, HEMK1, MRPL49, NAXE, COX5B, POLRMT, NIPSNAP2, ACSF3, ACO2, APOO, ALDH18A1, MRPL24, MCRIP2, PRDX2, GUF1, GLUD1, SLC25A29, UCP2, MFN1, SLC25A22, NDUFB11, MRS2, ALDH2, NDUFB1, MRPL1, MRPS34, MTX2, MGST1, BNIP3L, NDUFS3, BCAT2, MRPL44, PTCD2, SIRT5, SERAC1, FDXR, SARS2, MRPS33, LYRM2, NDUFB5, SNAP29, MSRA, DHODH, PRDX4, SDHC, PC, MRPL53, FBXL4, DHRS4, MRPS24, TIMCC, NADK2, SUCLG1, ARG2, PHB2, TOMM70, PDP2, MIEF2, CPT1A, MRPL9, ACSL1, CYC1, MRPL51, SLC25A30, ATP5MC1, NDUFA10, GCDH, NUDT2, ABCB10, NMNAT3, CHCHD2, ATP5MC2, CKMT1A, SLC25A52, UQCC4, SMIM20, MRPS12, PRELID2, CSKMT, HMGCS2, GUK1, SLC25A45, BLOC1S1, STOML2, RCC1L, MRPL46, FAHD2A, BBC3, GFM2, RHOT2, SLC25A43, PAM16, NDUFA6, NDUFA9, COX6B2, IMMT, NSUN4, CPOX, SLC25A32, GPAM, BOLA1, SETD9, NUDT6, TOMM7, ADCK2, MYG1, NDUFAF3, NFS1, MAVS, PMPCB, MTX1, NME3, LIPT1, SERHL2, MDH2, COX20, BNIP3, CCDC90B, DNAJA3, MUTYH, EXD2, THNSL1, SPG7, HINT1, MCEE, COA5, MICOS10, ABCB8, FOXRED1, ATP23, PPOX, SUOX, DELE1, MICOS13, CASP3, SCO1, C1QBP, CRLS1, AGXT2, GLRX2, ATP5F1E, MRPL18, IMMP2L, ACSM5, MRPL28, COQ2, NRDC, PYCR1, PUS1, MTX3, TOMM5, COX6A1, MT-CO2, ISCA1, RHOT1, ELAC2, MFF, CBR4, GSTK1, RDH14, PNPLA8, RAB5IF, MAOA, TACO1, MRPS21, SLC25A41, IDH3A, PPIF, NDUFB9, TRUB2, AGK, MCCC1, STOM, GRHPR, MIMS1, PRKACA, TTC19, MRPS31, MTRF1, COQ4, QRSL1, FTH1, AHCYL1, ACSM3, SLC25A47, ACACB, HAGH, FASTKD5, DIABLO, PTCD1, FASTKD2, NAGS, BCS1L, NDUFA3, IDH3G, COX4I2, VWA8, POLG, MRPS14, SLC25A26, OTC, COASY, ATAD1, GLS, BCKDHA, DNAJC30, ACAA2, GDAP1, ACOT2, MRPL38, DLD, MRPS10, RIDA, SOD1, SDHB, IDH2, GPAT2, NARS2, SLC25A40, MISO1, MRPS15, NIT2, RMDN1, TSPO, TRIAP1, TMEM14C, MPST, SMIM8, NIT1, MRM3, AK2, SLC25A35, GCAT, FECH, MTHFS, TIMM17B, ACAD11, ECHDC1, TRMU, BCL2L1, ETFRF1, BID, ACAD9, VPS13D, DCXR, GATC, UQCRH, NSUN2, MTCH1, PLGRKT, PTRH1, FIS1, LDHD, NME4, NDUFA8, ADHFE1, NDUFS5, BIK, BAK1, LYPLAL1, NDUFS6, BCKDK, PAICS, PRSS35, ACACA, CPS1, LYRM9, MTARC1, PLPBP, PDPR, MMAB, FKBP10, CISD3, FASTKD4, ATPSCKMT, RPUSD3, AKAP10, MIGA2, PET100, CKMT1B, TFAM, CHCHD7, CMC2, TRAP1, METTL4, SLC25A6, UQCRQ, PNKD, COA4, L2HGDH, OPA3, ALDH4A1, TIMM8B, CYCS, NUDT5, MTHFD2L, BCO2, PRELID1, COX6C, ATP5ME, GARS1, MRPL15, DMAC2, PTGR3, PCCA, ECSIT, HSD17B4, CYP27A1, ABCD3, MT-CO1, GTPBP10, LRPPRC, PRXL2A, DECR1, CASP8, TMEM177, DARS2, HSCB, ALKBH1, COX17, TST, MTCH2, NOCT, LETM2, PDK3, NUDT19, MCAT, MRPL3, NIF3L1, PARK7, COX6A2, ADCK1, ACSS3, SLC25A46, PMAIP1, TOMM20L, APOOL, OXCT2, ACOT11, PDHB, PYCR2, COX11, SUGCT, COXFA4, MCUR1, MRPS22, TOMM40, SEPTIN4, MPC1L, NUDT9, SDHAF2, FKBP8, BCKDHB, AMT, ECI2, ETFBKMT, UCP1, STX17, ASPNAT, COX7C, TIMM21, PRDX6, LIG3, CLYBL, TMEM186, METTL15, NOA1, PDF, MMUT, STYXL1, SMDT1, PDP1, D2HGDH, CHCHD6, NDUFV3, MT-ND5, PHB1, ACSS1, ACAA1, HARS2, AIFM2, MRPL58, MRPL37, MRPL52, RTL10, TMEM205, RARS2, AIFM1, THEM5, AASS, DNAJC28, SIRT3, SIRT4, MMAA, NDUFC1, PHYH, DHRS1, POLB, OCIAD2, MRPL45, MRPL14, MTHFD1L, MGARP, LAP3, BCL2L10, TRMT10C, PMPCA, SLC25A51, DNAJC4, COX4I1, WARS2, MRPL4, MTERF3, COQ10A, LYRM7, COX18, PIF1, ISCA2, SLC25A19, NIPSNAP3A, CLPP, TIMM22, GATB, ACOT13, MLYCD, MICU1, MRPS28, UQCRFS1, TAMM41, ALDH9A1, THG1L, AGPAT4, OSBPL1A, MRPL27, PDE12, MPV17L, ECH1, CPT1C, SUPV3L1, CROT, TRMT2B, NIPSNAP1, PXMP4, DNM1L, AKR1B10, MTARC2, GFM1, TIMM17A, SLC25A31, ABHD11, MCCC2, SDHD, GCSH, MRPL42, MRPL47, VARS2, ATP5PF, MRPS16, ATPAF1, TRMT5, GPX1, PXMP2, ATP5F1A, USP30, SLC25A44, MT-ND1, PGS1, NDUFB10, ACSM2A, SELENOO, OXSM, PTRH2, MSRB2, MTFR1L, NDUFB3, HADHB, NDUFB6, HIBADH, ATAD3B, HTATIP2, UQCRC1, PARS2, COMTD1, MTFR1, MPC1, OGDH, NDUFA1, NDUFA7, DNAJC11, SUCLG2, HOGA1, MRPL48, MPV17L2, TIMM8A, NDUFS8, PET117, UNG, PICK1, PPA2, ENDOG, ACSF2, TIMM23, CRY1, ABCB7, OXCT1, COQ7, SLC25A16, DGUOK, TFB2M, BCL2L2, TOMM22, FDX2, TMEM143, HINT3, DNAJC19, DDX28, GHITM, NLRX1, COQ3, CKMT2, UQCRB, CYP11A1, COQ5, ETFB, AKAP1, NAXD, ACCS, AGMAT, HEBP1, VDAC1, TIMM44, SPATA20, MALSU1, LDHAL6B, COQ8A, RMND1, DMPK, PNPT1, SDHAF1

Column: Table1.xlsx-Table_S4-Supplementary_Table_4_Primer_sequences_used_for_quantitative_real-time_PCR; Table1.xlsx-Table_S7-Supplementary_Table_7_Instrument_strength_F-statistics_for_the_blood_eQTL-based_SMR_analysis; Table1.xlsx-Table_S8-Unnamed_1; Table1.xlsx-Table_S8-Unnamed_2; Table1.xlsx-Table_S16-Supplementary_Table_16_Multi-omics_evidence_summary_and_validation_status_for_the_prioritized_candidate_genes
Genes (13): NDUFV3, PPOX, SLC25A35, MPC2, TUFM, COX4I1, PHB2, AFG1L, MICOS10, SURF1, MTFMT, AK4, NDUFB5

Column: Table1.xlsx-Table_S6-Supplementary_Table_6_SMR_results_for_mitochondria-related_genes_using_blood_eQTL_data; Table1.xlsx-Table_S6-Unnamed_1
Genes (902): MTFP1, POLB, HADHB, COA4, ECHS1, COA6, SLC25A30, MTRF1L, MRPS24, ATP5IF1, LIPT2, BAK1, LYPLAL1, MCCC2, GRHPR, TOMM40L, PLGRKT, OXNAD1, CPT1A, CPT1C, MRPL58, MTHFD2L, STX17, MMAA, NT5DC3, SLC25A1, MRPL43, FAM185A, AK4, AIFM3, MRPS17, MICU2, PITRM1, MIEF1, MTHFD2, SIRT5, METTL8, MCCC1, MRPL40, CRLS1, NFU1, GFM2, BCL2L2, ASPNAT, MIEF2, TUFM, SIRT3, TMEM14C, EXOG, DCXR, NDUFA12, COX11, ATP5MG, ALDH7A1, FASTK, SDR39U1, GATB, PICK1, MRPL33, NIT2, CRAT, CSKMT, AFG3L2, IDH2, PGAM5, MRPS11, MRPS22, MRPL17, SLC25A38, C15orf61, SPIRE1, DHRS4, COQ4, FTH1, MTFR1, ALDH3A2, ATP23, TFB2M, ATP5MC2, TIMMDC1, MMAB, SLC25A41, PRDX6, CASP9, ETFDH, PIF1, TRMT5, NDUFAB1, CEP89, MMUT, USP30, TOMM34, BOLA3, FAM162A, MRPS33, MRPL28, SLC25A45, MRPL47, GLDC, ATP5PD, NDUFAF6, ATP5F1C, MRS2, BCL2L11, PRELID1, NNT, ECH1, AGPAT4, AK2, ACOT13, SLC25A4, COQ10B, SLC25A16, YRDC, ECSIT, MRPL18, SERHL2, ABCD2, MRPL10, MRPS14, OXCT1, CBR4, FASN, MTO1, ETHE1, ECHDC2, STOML2, MTCH2, GPX4, BLOC1S1, MTIF3, NME3, PARL, RMDN3, UQCC2, SELENOO, GCDH, HINT1, MRPL20, MRPL44, BAX, COA7, YBEY, APEX1, CYB5R3, IFI27, RTL10, ATP5MC3, STARD7, NADK2, METTL5, NIF3L1, ME2, SLC25A40, HSD17B4, AGPAT5, TIMM22, MDH2, SLC25A19, IBA57, SUCLG1, SPATA20, MRPL27, PTGES2, NDUFAF1, ALKBH7, VWA8, COX5A, MTIF2, AUH, TOP1MT, TIMM44, GPAT2, GOLPH3, MTCH1, NUDT8, CHCHD10, ALDH9A1, NT5DC2, UNG, MRPS16, TAMM41, MRPS18A, ALDH1B1, RDH13, MRPS35, YARS2, OCIAD2, RAB5IF, PDSS2, BCKDHB, LYRM4, MRPL15, ACSF2, CAT, MCEE, UQCRH, HIGD2A, MFN1, OAT, ALDH4A1, FIS1, SDHB, AIFM2, ALDH18A1, SLC25A12, MRPL42, SLC25A24, SDHAF3, BCAT2, BID, DMPK, NDUFB6, MTG2, VDAC2, SLC25A15, MGME1, COQ5, CMC2, SLC25A44, LACTB, LYPLA1, LYRM1, POLRMT, MCL1, COQ8B, SURF1, SLC25A23, ATPAF1, NDUFV2, AGMAT, GLRX5, DAP3, CYB5B, PREPL, SMIM20, HIBCH, NDUFB7, ABCB8, ACSM1, ATAD3A, FDXR, ADHFE1, COX18, ATPSCKMT, TOP3A, ADCK2, PMPCA, MRPL49, NDUFB5, VDAC1, CARS2, MTX2, MRPL13, PANK2, COQ9, OGG1, NUDT6, NIPSNAP2, PDSS1, MOCS1, ANTKMT, NLRX1, NDUFS6, ACOT2, ETFB, TOMM20, MAVS, MRPS25, MRPL32, SOD1, BAD, PRDX5, DLST, MRPL35, CMC1, ACLY, TMEM205, SLC25A36, TMEM143, TIMM17A, COQ6, MMADHC, MRM2, PINK1, FPGS, MAIP1, SUOX, PPOX, SAMM50, FXN, COX7A2L, RPUSD3, OXA1L, HARS2, AMT, MRPS26, MLYCD, SPTLC2, UQCRC2, DNAJC4, MRPL16, OGDH, PAM16, MICOS13, MRPS34, PAICS, LIAS, SQOR, ALKBH1, DUT, NDUFA6, ISCU, OPA1, RPIA, ANGEL2, ATAD3B, ME3, BNIP3, ISCA1, BOLA1, REXO2, GLS, SUPV3L1, GPT2, ETFBKMT, ACSL1, SLC25A46, MPV17L2, SLC25A22, GLYCTK, TMEM177, PRIMPOL, COQ8A, AGK, LYRM9, TOMM22, ELAC2, GSTZ1, RHOT1, RMDN1, COMT, SLC25A27, GSTK1, GATC, DELE1, ABAT, LACTB2, SLC25A26, NDUFS1, CHCHD5, LARS2, CHCHD4, MTERF2, PUSL1, PPM1K, SFXN3, COX10, MIMS1, EFHD1, UQCRQ, MRPL24, CHCHD2, FARS2, LETMD1, HADHA, CLPP, GLRX2, UCP3, NUDT9, LYRM7, TSPO, NBR1, FDX1, LIG3, PET100, GHITM, NDUFB10, CASP8, SARDH, ENDOG, MRPS6, AKR7A2, SDHA, MTHFD1L, SLC25A51, MECR, NDUFB1, PTRH2, PDK2, GUF1, ACSF3, NDUFS8, COX6B2, MPC2, PDE12, MRPL21, MRPL19, DMAC2L, TIMM10B, DMAC1, BCL2L1, PDHB, NTHL1, ATP5F1E, DNAJC15, CASP3, IMMT, DBT, HIBADH, CMPK2, NSUN2, PCBD2, MRPL12, ACAD10, BNIP3L, DNM1L, HSDL2, AKAP10, BCKDK, RHOT2, MTPAP, PARS2, HDHD3, ARL2, TFAM, MTARC2, SLC25A37, HADH, MRPS18C, DNAJC30, ACAA2, NME4, MRPS7, CHDH, VARS2, TTC19, GATM, TRMT10C, PMPCB, GFM1, BCKDHA, CHCHD3, PXMP4, COA5, PTCD2, NDUFAF7, COX6B1, EPHX2, METTL17, FASTKD2, MRPL51, DIABLO, TMEM70, HSPE1, THG1L, IDE, FDPS, BIK, MRPL2, ARF5, TFB1M, SFXN2, CKMT2, ADCK1, COX4I1, DGLUCY, MPC1, ECHDC1, FBXL4, IARS2, FASTKD1, TIMM29, PDP1, MRPS15, TEFM, PMAIP1, TIMM13, SDHC, SLC30A9, AK3, PHB2, NSUN3, TOMM70, NARS2, IVD, COX15, SERAC1, HTRA2, ABHD11, TIMM9, RAB24, ECHDC3, COASY, TMEM126B, SMDT1, ACADM, SLC25A32, NUDT13, SFXN1, CLPX, RNASEH1, AMACR, DLAT, HAGH, MTRES1, BOK, ADCY10, ATP5F1D, ATAD1, TIMM10, BDH1, PDF, SPG7, THNSL1, SLC25A34, PDHX, LIPT1, TMEM186, RIDA, RTN4IP1, ARMC10, HSD17B8, MRPS30, MTRF1, GLUD1, RDH14, AFG1L, ETFRF1, MSRB3, ACAT1, MIMS2, NDUFA2, FASTKD3, COQ3, OXLD1, POLG2, NMNAT3, NIPSNAP1, HDHD5, TIMM50, NUDT19, TRNT1, SPRYD4, C6orf136, MRPL52, CRY1, RMND1, FMC1, CLYBL, AARS2, MGST1, SETD9, ATP5MF, SDSL, PISD, MARCHF5, MRPL36, CROT, TDRKH, C5orf63, PCCA, SLC25A29, SCO1, NUDT5, ABCD3, D2HGDH, MRPL50, MRPS9, SLC25A3, EHHADH, HSDL1, BCL2A1, CYP11A1, THEM4, OSBPL1A, PRDX3, NT5M, TRIT1, ACAA1, PRELID3A, NAXE, GFER, NDUFAF3, UQCRC1, PLPBP, MRPL37, NDUFB8, NIPSNAP3B, PARK7, UCP2, SLC8B1, NDUFAF8, SDHAF1, ATPAF2, MTX3, NDUFC1, NSUN4, QDPR, SNAP29, ALDH6A1, SLC25A25, DDX28, MICU1, LONP1, PRDX2, GARS1, ECI1, SPHK2, ACOT7, C1QBP, PPA2, TWNK, SFXN5, NDUFAF5, MARS2, TCAIM, TMEM65, NDUFA13, NUBPL, TRIAP1, BCO2, TK2, PRSS35, GCAT, NDUFB9, COX6C, ACSM3, DBI, ACSS1, SLC25A39, MUTYH, FECH, RSAD1, NAXD, DNLZ, PTPMT1, PCK2, CYP27A1, DHTKD1, NLN, CYP24A1, AASS, CYCS, MTHFS, OCIAD1, THEM5, NDUFS5, GSR, FOXRED1, MRPL41, GOT2, MRPL38, PDPR, CPOX, OXR1, NDUFB2, COX19, L2HGDH, MSRB2, SLC25A28, MRPS10, MRPL9, ACP6, NUDT2, SLC25A13, SUGCT, DNAJA3, PHYH, DTYMK, PCCB, SHMT2, LETM2, CRYZ, COA1, SUCLG2, FHIT, CYC1, GTPBP10, ACACB, MGST3, MRPL55, CLPB, CBR3, TRAP1, MUL1, COQ7, DCAKD, COX17, MTG1, MRM3, MIPEP, PUS1, GDAP1, ERAL1, TXNRD1, AKAP1, TXN2, MTX1, MPST, DMAC2, FAHD1, ACADS, MISO1, ACSS3, ATP5PO, PTCD1, TOMM7, TSTD1, NGRN, GRPEL2, GPX1, CCDC90B, IDH3B, MRPL39, HSCB, RARS2, ACADVL, STOM, DGUOK, MTERF3, NDUFA5, GLOD4, NDUFA7, HTATIP2, ATP5F1A, BCL2, HEMK1, NME6, STYXL1, NDUFS7, SUCLA2, OMA1, NIT1, SMIM8, GRSF1, UQCRB, GLS2, NDUFS4, PNPT1, UQCC3, ISCA2, MRPL4, TSFM, ETFA, DARS2, COXFA4, BCS1L, LRPPRC, DECR1, MSRA, MCUB, RBFA, QRSL1, ACADSB, TARS2, PYCR2, ACCS, SLC25A42, PNPO, COQ10A, MRPL34, DNA2, HIGD1A, WARS2, CCDC127, SARS2, OXCT2, SFXN4, MRPL57, PRXL2A, NRDC, ECI2, KYAT3, ALDH5A1, TRMT61B, MTFMT, NAGS, MRPL14, MFN2, SDHAF2, CPT1B, PDK1, METTL4, HEBP1, PNPLA8, KMO, NDUFA11, NIPSNAP3A, AURKAIP1, ADCK5, CHCHD7, CDK5RAP1, DHODH, MRPS23, AHCYL1, BCL2L13, LYRM2, CPT2, MALSU1, NOCT, ATP5MC1, OXSM, COX14, ACAD8, IDH3A, HMGCL, MICOS10, RFK, UQCC1, UQCR10, MIGA2, CISD1, POLDIP2, NDUFA10, MICU3, NDUFA9, PDK4, MCRIP2, YME1L1, PDE2A, ACOT11, NDUFS2, SIRT4, METAP1D, ISOC2, MRPL1, MRPS31, ACSL6, DUS2, ABHD10, GTPBP3, IMMP2L, FASTKD5, BPHL, NDUFAF2, MRPL53, METTL15, COMTD1, TXNRD2, LDHB, GPAM, SND1, CHCHD6, SLC25A35, FASTKD4, NDUFC2, PLD6, NDUFA8, MTARC1, LDHD, C8orf82, COQ2, SYNJ2BP, TST, POLG, MRPS12, ACAD9, PIGBOS1, ALDH2, MRPL54, KARS1, MRPL48, COX20, PGS1, TIMM21, LAP3, MRPL22, COX8A, DHRS1, CHPT1, PPIF, IDI1, MTERF4, EXD2, TRMU, TIMCC, XPNPEP3, DLD, MTFR1L, NDUFA3, PPTC7, EARS2, MFF, NDUFAF4, SEPTIN4, BBC3, DHRS7B, TOMM5, COX16, MRPL23, SLC25A11, SCP2, RPUSD4, NDUFV3, GRPEL1, ALAS1, GPD2, PNKD, PLSCR3, NOA1, GUK1

Column: Table1.xlsx-Table_S9-Supplementary_Table_9_Effect_size_statistical_power_and_significance_testing_for_qPCR-based_differential_expression_analyses
Genes (12): MPC2, NDUFV3, MICOS10, PPOX, AK4, TUFM, NDUFB5, AFG1L, MTFMT, SURF1, COX4I1, PHB2

Column: Table1.xlsx-Table_S11-Unnamed_1
Genes (706): NDUFA13, SLC25A13, ASPNAT, COQ5, MCL1, SIRT5, CHCHD2, COX7A1, ACSM3, TMEM186, HINT3, DCAKD, ISCU, NNT, CROT, MRRF, MTHFD2, ECSIT, PRDX3, ALDH4A1, MFN2, LYRM2, PINK1, STX17, FDX1, MGST3, COX7B2, TMEM65, MRPS9, MSRB3, SLC25A38, LIG3, SLC25A21, LETMD1, NLN, MRPL46, AKAP10, MRPS15, MRPS21, PDP1, TRMT1, COQ6, AADAT, HDHD3, QDPR, TFAM, COX7A2, BCL2L10, LETM1, RAB24, SLC30A9, NIPSNAP3B, MRPS5, ISOC2, METTL4, MRPL28, NDUFA12, NDUFA10, POLG2, GFM1, GRHPR, SLC25A28, UQCC4, RDH13, NDUFS7, THNSL1, LRPPRC, PPIF, FASTKD5, TEFM, AKR7A2, C5orf63, LYRM7, BCAT2, NDUFS5, MRPS26, SLC25A48, NDUFA11, CPT1C, TMEM11, HSD17B8, OGDHL, COX6A2, PRELID1, MRPL17, SPHK2, ABAT, TOMM7, GHITM, MRPL23, TRMT61B, ALDH6A1, MMADHC, SLC25A24, MTFMT, SLC25A18, SLC25A40, SHMT2, SDHA, HADHB, MRPL19, NIT1, LETM2, ISCA2, MTO1, PDHB, LIPT2, TIMM10, PPTC7, PARS2, FKBP8, ALDH18A1, PTCD2, MRPL18, UQCRFS1, NUDT8, NMNAT3, ATAD3A, MSRB2, SLC25A41, DLAT, MRPL1, PPM1K, BNIP3, ACADSB, SLC25A39, FPGS, CISD3, NT5DC3, DNAJC11, MRPL34, PDE2A, PNPT1, SCP2, DNLZ, MTIF3, MIMS1, SLC25A36, GATM, COXFA4, PMAIP1, RTN4IP1, YBEY, TOMM34, ALDH1L2, TOMM5, SUCLA2, FTMT, C2orf69, UCP1, GLRX5, SND1, NSUN4, CRAT, MRPS35, SLC25A1, ACAD9, PPOX, FIS1, SLC25A29, MRS2, RHOT1, ME2, STARD7, COX10, TOMM40L, SPTLC2, FARS2, TMEM177, CYP24A1, PRDX2, PHB1, MRPL15, LAP3, AK4, ECHDC3, MPV17L2, MOCS1, PRDX5, MRPS23, MSRA, ABCD2, TIMCC, MTCH1, GTPBP10, HMGCS2, MRPS11, TXN2, MRPL20, VDAC1, RSAD1, MRPS17, CYP11A1, MRPL52, NUDT13, SUCLG2, IDE, UCP2, TOMM6, CEP89, GLRX2, SCO2, TIMM17A, OCIAD2, CA5A, MRPL51, POLRMT, MRPL10, TARS2, CYB5B, GLOD4, FAM162A, IFI27, GTPBP3, SLC25A46, OGG1, DLD, MRPL47, TMEM70, NDUFA6, SLC25A47, OSBPL1A, SPRYD4, MRPL43, GPAM, FASTK, CS, MCCC1, PDK4, HTRA2, OMA1, CYP11B1, COX8C, ALDH9A1, ACSF3, HPDL, BAX, VARS2, SNAP29, TIMM50, NIT2, CHCHD5, GSR, DNA2, BBC3, MRPS25, BCKDK, IDH3B, FECH, IVD, NBR1, MRPL42, HMGCL, HADH, MTFP1, POLG, MTX2, METAP1D, PMPCA, PDP2, RPUSD4, GCDH, PNKD, LDHAL6B, ECI2, NDUFAF4, TK2, PCCA, DHRS7B, ACSL1, MLYCD, FLAD1, PGS1, NOA1, SLC25A42, SLC25A30, LYRM4, NT5DC2, MRPL36, PRODH, OXR1, TST, PICK1, GPX1, DBI, SOD2, OXNAD1, THEM4, AGK, COX6B2, AKAP1, GOT2, ADCK2, FKBP10, MRPS33, SFXN1, PYCR2, COMTD1, SARS2, IBA57, COQ10A, CHPT1, MRPL27, AIFM2, CASP3, GUF1, TOMM20, ECI1, ACSL6, PIF1, HAGH, MCAT, TIMMDC1, SLC25A37, PARL, AGPAT5, RFK, WARS2, MRPS14, HADHA, COMT, AGMAT, ACSF2, PARK7, ACADM, ACOT11, COX7A2L, PDE12, CRLS1, ATAD1, DNAJC15, COX17, FASN, NLRX1, HIBADH, GRPEL1, MRPL32, NIF3L1, OAT, UQCRB, SLC25A44, ADCK5, DMPK, C1QBP, NIPSNAP1, SERHL2, IDI1, ACADVL, ABCD3, PLSCR3, MTRFR, AKR1B10, AIFM3, MCCD1, ABCB6, RARS2, HSPA9, TXNRD2, NEU4, SLC25A25, ACSM1, CHCHD4, HEBP1, AGXT2, DNAJC4, UQCR11, ABCB10, DMGDH, BCL2L11, NDUFB2, COX19, DNAJC30, DECR1, FABP1, ATAD3B, NUDT19, LONP1, CYB5R3, BCKDHA, POLDIP2, MTHFD1L, TRIT1, COQ2, SPATA19, TSTD1, CCDC90B, EXD2, NDUFS8, ENDOG, DCXR, MDH2, NDUFV3, GADD45GIP1, MTHFS, ARF5, DGUOK, MRM1, PMPCB, MRPL44, COX4I1, MRPL48, C8orf82, TRUB2, BCL2, NME3, BCO2, RPUSD3, TXNRD1, BLOC1S1, GLDC, ADHFE1, PITRM1, TIMM13, SLC25A45, CPT1B, OXA1L, COASY, IMMT, ALDH1L1, TSPO, FTH1, MMAB, OXCT1, SURF1, OPA1, MGST1, PTCD1, CHCHD3, PAM16, ADCY10, UQCRH, MIMS2, UQCR10, MRPL40, SDHC, NME4, CRYZ, MACROD1, CHCHD6, CBR4, ACACA, DHX30, MTPAP, AMACR, SLC25A4, PDK2, MTFR1, MCU, TSFM, CHCHD1, GRPEL2, PISD, MUL1, PANK2, BDH1, SLC25A34, BOLA3, SDHAF2, TRMU, ALDH7A1, GDAP1, SUCLG1, COX4I2, ABHD11, TRNT1, PDK1, LYPLAL1, CCDC127, SPIRE1, SLC25A10, MRPL13, PDF, PDHA2, ACSS1, ARG2, THG1L, BCKDHB, GCAT, RBFA, ECH1, TTC19, NDUFAF1, PREPL, GPX4, PCBD2, CPT2, NDUFB4, MRPL54, BCL2A1, CYP27A1, SPHKAP, COX11, TRIAP1, UQCRQ, TFB1M, SLC25A23, PPA2, ACOT13, SLC25A16, FHIT, AGPAT4, SDR39U1, VPS13D, ETFB, NDUFC1, CYP11B2, GUK1, NDUFS2, DNAJC19, BNIP3L, MTIF2, ACAT1, CASP8, NDUFV2, BOLA1, FXN, ACP6, AURKAIP1, SLC25A26, NDUFB9, CMC1, BOK, CARS2, NME6, ECHDC1, PDSS1, ELAC2, UCP3, ACSM5, DARS2, ACCS, GLS2, MRPS2, SIRT3, NDUFA2, MRPS18B, PLD6, LACTB, ABHD10, PDHX, MCCC2, DNM1L, NDUFA5, C6orf136, GOLPH3, AMT, NARS2, NDUFB6, EPHX2, MISO1, PET117, OGDH, ALKBH7, METTL5, ABCB8, NDUFC2, LARS2, ACSS3, MRPL41, L2HGDH, ALDH2, MRPS10, THEM5, EFHD1, SDHAF1, PTGR3, PGAM5, AK3, SARDH, CPT1A, ACACB, OPA3, NDUFA7, SPR, TIMM22, GPT2, ATPAF1, RDH14, DHRS4, GLYAT, BAK1, PDSS2, ACLY, CCDC51, NTHL1, PXMP4, BCL2L1, PHYH, NDUFA9, ALDH3A2, NDUFS6, ACADS, ME3, CISD1, ETFA, ACOT7, LDHD, SIRT4, CKMT2, CLPB, ALAS1, PRSS35, HINT1, DHRS1, TOP1MT, OXCT2, RHOT2, DHRS2, GPD2, RNASEH1, SDHD, TAMM41, PC, DHODH, CLPP, COX15, COQ7, METTL17, CYC1, SDSL, ALDH5A1, SLC25A33, ADCK1, PUS1, STYXL1, MTG1, SPATA20, FAHD1, ACAD8, MRPL4, ALDH1B1, MRPL9, AASS, CAT, PCK2, HSDL1, MPV17, GLS, SFXN5, PRELID2, NFU1, REXO2, ECHDC2, SDHB, COX5A, MRPS18A, MRPL55, EXOG, CASP9, NIPSNAP3A, MRPS27, MRPS6, AGXT, NSUN2, STOM, SLC25A27, SPG7, BIK, CMPK2, IDH3A, CBR3, ISCA1, ETHE1, QTRT1, LIAS, CPOX, RMND1, MRPL24, SAMM50, SFXN4, MRPL16, TIMM44, MRPL38, IDH2, ECHS1, MRPL37, D2HGDH, PTRH1, AUH, MRPL21, RPIA, HTATIP2, COQ3, MRPL33, MRPS24, SFXN2, TDRKH, COX16, SUOX, METTL8, SLC25A15, CLYBL, NT5M, HAO2, FBXL4, FASTKD4, NDUFS3, LYRM1, TRAP1, NAGS, ACOT2, LDHB, NDUFB1, HSD17B4, SLC25A19, COQ10B

Column: Table1.xlsx-Table_S12-Unnamed_2
Genes (56): SHMT2, CHCHD6, MRPL47, MRPS18B, MRPS9, PLD6, SLC25A15, POLG2, COQ3, UQCC4, MGST3, PET117, SUCLG2, ETFB, PTCD1, GPAM, DHODH, SIRT4, COX6B2, SPHKAP, HIBADH, SLC25A4, PISD, PCCA, RHOT1, SLC25A48, COX4I1, NT5DC2, CCDC51, MRPL44, TRMT1, SUOX, NIT1, FABP1, AGXT2, THNSL1, MRPS25, PDE2A, ELAC2, MTFMT, PC, VARS2, MRPS6, HSD17B8, TOMM40L, PDHA2, ACOT11, OMA1, PHYH, BCL2, AIFM2, ISCA2, SUCLG1, PICK1, PMPCA, AK4

Column: Table1.xlsx-Table_S14-Supplementary_Table_14_SMR_results_for_mitochondria-related_protein_abundance_using_plasma_pQTL_data
Genes (45): COMT, PAICS, RMDN1, MPST, SARS2, HINT1, ACADVL, BOLA1, PTGES2, LAP3, CASP3, FHIT, FABP1, SNAP29, ACP6, PARK7, AKR7A2, MCL1, BID, ECI2, REXO2, GFER, GLRX2, CBR3, ALDH2, RFK, SPATA20, ALDH6A1, DECR1, SHMT2, ECH1, BOLA3, GSR, DUT, CRAT, CKMT1A, MTRF1L, TSTD1, ACLY, RPIA, LDHB, QDPR, DNAJC30, ACAT1, HTATIP2
